Source: Rummagene, which extracts columns of genes from supplementary tables. Genes are given as human symbols even where the study used another organism, and not in the table's order.

Genes (30): PIK3CD, PRDM1, NCOR1, TSC2, FAT1, DLC1, SPEN, SMARCA4, DUSP22, PCLO, NBPF14, PTPRD, IRF2BP2, LRP1B, ARID1A, SYNE1, KMT2D, RP1L1, KIR2DL3, CIITA, STAT6, ATM, KMT2C, ARID5B, DTX1, ATR, MGA, ARID1B, NEB, TNFAIP3
Column: 41467_2026_69861_MOESM4_ESM.xlsx-Figure_1-Panel_A

Paper: PMC13031533
